Paper: PMC12271466
Source: Rummagene, which extracts columns of genes from supplementary tables. Genes are given as human symbols even where the study used another organism, and not in the table's order.

Column: 41525_2025_510_MOESM2_ESM.xlsx-supplementary_table3-Unnamed_1
Genes (8): UBASH3B, MEST, FADS3, TMEM258, DNAJC5, FADS1, UCKL1, SH3TC2

Column: 41525_2025_510_MOESM2_ESM.xlsx-supplementary_table4-Unnamed_1
Genes (8): FADS2, TPD52L2, NHEJ1, FEN1, FADS1, PPP2R5C, TMEM258, UCKL1
